Paper: PMC3356741
Gene lists read by software from the paper's tables and supplementary files (Rummagene). Names were converted to human gene symbols, whatever the organism studied; row order is not kept.

Column: TSWJ2012-806261.nxml--Unnamed_0; TSWJ2012-806261.nxml--Unnamed_3; TSWJ2012-806261.nxml--Average; TSWJ2012-806261.nxml--Average_pg_mL
Caption: 1 (10.84 ± 13.92 pg/mL, P = 0.002; 25.45 ± 37.84, P = 0.01; **Table 4**)  Age differences and detection of MMPs and TIMPs in BAV and TAV patients aged ≥52 yearsConcaveMMP-1MMP-2MMP-8MMP-9TIMP-1TIMP-2TIMP-3TIMP-4
Genes (6): MMP2, MMP8, MMP9, TIMP1, TIMP3, TIMP4
